Paper: PMC13661730
Source: Rummagene, which extracts columns of genes from supplementary tables. Genes are given as human symbols even where the study used another organism, and not in the table's order.

Column: v1.xml-TABLE_2-Run; v1.xml-TABLE_4-Sample
Genes (7): C6, C9, C5, C3, C2, C7, C4A
